Paper: PMC9837166 (part 1 of 4)
Gene lists read by software from the paper's tables and supplementary files (Rummagene). Names were converted to human gene symbols, whatever the organism studied; row order is not kept.

Column: 42003_2023_4415_MOESM9_ESM.xlsx-Supplementary_Data_7-Unnamed_1
Caption: Supplementary Data 7
Genes (686): AARSD1, ABCB9, ACBD5, ACMSD, ACOT12, ACSS1, ADCY10, ADRA2B, AGL, AGR2, AIFM3, AK7, AKTIP, ALG12, ALG8, ALLC, ALX4, ANAPC4, ANKH, ANKRA2, ANKS3, ANO10, AP1AR, APEX1, API5, APP, ARFGAP1, ARHGAP12, ARHGAP24, ARHGAP39, ARHGEF3, ARHGEF33, ARID5A, ARIH2, ARK2C, ARL2BP, ARL6IP1, ARPC5, ASCC1, ASF1B, ASIC3, ASZ1, ATAT1, ATG4C, ATP5F1A, ATP5MC2, ATP5PO, ATP6V0E1, ATP6V1D, ATPSCKMT, ATXN2, ATXN7, AXDND1, B3GALNT1, B3GALNT2, B3GLCT, BAIAP2L1, BANP, BATF, BBS2, BCL7A, BEST3, BIN3, BLMH, BMAL1, BMP2, BNIP1, BRCA1, BRMS1L, CA10, CAMK1, CAMSAP2, CAP1, CAPN7, CAPSL, CBLN4, CCAR2, CCDC181, CCDC62, CCKAR, CCNG1, CCR10, CCT4, CDC23, CDC25B, CDC6, CDK10, CDK2AP2, CDK6, CDKL1, CELF3, CELF5, CEP44, CEP85, CFAP20, CFAP58, CHMP7, CHRDL1, CHRNA7, CHRND, CHST11, CIT, CLEC16A, CLEC2L, CLK3, CLRN1, CMTR1, CNDP1, CNDP2, CNNM3, CNOT10, CNOT11, COA5, COG2, COL17A1, COL8A2, COPS7A, COPZ1, COX17, CPAP, CPSF2, CRABP1, CRACR2A, CRIPT, CRLS1, CRTC1, CSNK2B, CTH, CYLD, DAD1, DBP, DBX1, DCAF1, DCAF11, DCX, DDAH2, DEAF1, DERA, DESI1, DHDDS, DHX30, DHX40, DISP3, DIXDC1, DKK1, DKK4, DLAT, DNAJC18, DNAJC19, DNAJC27, DPM2, DPY19L3, DR1, DUS3L, DUSP2, DUSP4, EAF1, ECEL1, EDA, EEFSEC, EEIG1, EFCAB11, EGFL7, EIF2AK4, EIF2B1, EIF3L, ELF5, ELK3, ELK4, ENTPD5, EP400, EPN3, EPS8L2, ERCC2, ESPL1, ETFB, ETV6, EVL, EXOC2, EXOSC2, FAM114A1, FAM13A, FAM149A, FAM163B, FAM222A, FBXL18, FBXL7, FBXO21, FBXO44, FBXO47, FBXO9, FBXW7, FCHO2, FECH, FFAR4, FGD6, FGF12, FGF14, FGF5, FGF6, FH, FKBP7, FLOT1, FNDC5, FOXN2, FRRS1L, FSTL1, GAB1, GABPA, GABPB2, GALNT16, GALNT18, GALR1, GAS2, GATA4, GATA6, GATD1, GCAT, GET3, GFRA1, GLT8D1, GLYATL3, GNPAT, GOLT1B, GPAA1, GPATCH3, GPCPD1, GPD1L, GPLD1, GPM6B, GPR37L1, GPR6, GPS2, GRAP2, GRIA2, GTF2F1, HAUS4, HERPUD1, HEXD, HLF, HLX, HNF1A, HNF1B, HNRNPD, HOXA9, HOXC8, HOXD3, HTT, IARS2, IDH2, IDUA, IFRD1, IGHMBP2, IL1RAP, ILF2, INPP5A, INPP5E, INTS14, INTS7, INTS8, INTS9, IPO11, ISL1, JPH3, KAT8, KCNIP2, KCNJ6, KCNK13, KCNQ1, KCTD1, KCTD10, KDM1A, KHK, KIAA0753, KIAA1217, KIRREL3, KITLG, KLHL12, KLHL22, KLHL31, KRAS, KRT222, L3MBTL3, LACTB, LAMTOR3, LCA5L, LCLAT1, LCMT1, LDB1, LECT2, LEPROTL1, LGALS3, LGI1, LHX1, LHX9, LIAS, LIMCH1, LIN54, LMO3, LMX1A, LRCH1, LRCH3, LRP11, LRRC59, LRRFIP1, LSM11, LSM2, LSM3, LSR, LUC7L, LZTR1, MADD, MAP2K3, MAP2K4, MAP3K4, MAP3K8, MAPK8IP1, MARCHF6, MASP1, MATR3, MBLAC2, MCM3, MCM8, MCMBP, MED21, MED23, MEOX2, MGRN1, MICU1, MITF, MKNK2, MKRN1, MMP17, MOB3C, MOB4, MON1B, MST1, MTFR2, MTMR10, MTO1, MUSK, MYLIP, N4BP1, NAA50, NAA60, NAALADL1, NACC2, NADK2, NAGPA, NANS, NCBP2, NCLN, NDEL1, NDUFA7, NDUFS1, NECTIN3, NEIL3, NEK4, NETO1, NFIA, NFKBIL1, NFRKB, NGEF, NME6, NMNAT2, NOL10, NOP58, NOSIP, NPRL2, NPY5R, NSFL1C, NUP155, NXPE3, OGA, OLA1, OLFML2B, OR10S1, OR10V1, OSTF1, OTP, OTUB2, OTULINL, PACC1, PACRG, PAFAH1B1, PAK6, PAN2, PARD6G, PARP6, PARVA, PBRM1, PCCB, PCSK1N, PCSK2, PDCD6, PDCD7, PDE2A, PDGFRL, PDK2, PDLIM3, PDLIM7, PEDS1, PET117, PGAP2, PHF19, PHF5A, PIGF, PIGG, PIK3AP1, PIK3CG, PKMYT1, PLAA, PLEKHA1, PLEKHA6, PLEKHB2, PLK2, PLK3, PLSCR3, PMCH, PNPLA2, POGLUT2, POLD1, POLD2, POLR2F, POLR2G, POLR2H, POLR3E, POLR3H, POU4F2, PPIL1, PPIL2, PPIL3, PPIL4, PPP2R3C, PRCC, PRDM11, PRKAB1, PRKAB2, PRKAG3, PRMT3, PROSER1, PROX1, PRPF39, PRUNE2, PSMA1, PSMA4, PSMB3, PSMC4, PSMD12, PSMD9, PSPH, PTPRR, PUS1, PWP2, RAB1B, RAB25, RAB27A, RAB3A, RABL3, RAD23B, RAD51B, RAE1, RAPGEF1, RASGRP4, RASSF2, RASSF3, RBM14, RBM25, RBM28, RBMS1, RBPJL, RCAN2, RCHY1, RECK, RELA, REPS1, RERG, RGCC, RGL1, RIN3, RING1, RINT1, RNF115, RNF141, RNF170, RNF185, RNF212, RP2, RPH3A, RPL10A, RPL23, RPS10, RPS18, RPS20, RRM1, RRM2, RSPH10B, RWDD2B, SAE1, SAP30BP, SASH3, SBNO2, SCAP, SCRN3, SDHA, SEC14L4, SEMA4D, SENP2, SEPHS1, SERPINC1, SESN1, SESN2, SESTD1, SETD1A, SF3B3, SF3B6, SGCD, SGIP1, SGSH, SH2B1, SHC1, SHC2, SHISA8, SKAP1, SKIC8, SKP2, SLC10A7, SLC17A1, SLC22A3, SLC25A16, SLC25A28, SLC26A9, SLC2A5, SLC35E2B, SLC35F1, SLC37A3, SLC38A12, SLC39A12, SLC9D1, SLCO5A1, SLK, SMARCB1, SMIM17, SMOC2, SMTNL1, SMU1, SNF8, SNRNP48, SNRPC, SNUPN, SNX11, SNX27, SNX4, SOBP, SORBS1, SORD, SP2, SPG21, SPIN1, SPIRE2, SPRED2, SPRYD3, SRL, SRSF3, SSB, SSNA1, SSU72, STC1, STMN1, STOML3, STRC, STX11, STX2, STX3, STXBP6, SUB1, SUN1, SUPT20H, SUSD4, SVOP, SYNPR, SYT12, TAF3, TAPT1, TBC1D20, TBC1D21, TBC1D2B, TBCD, TBX20, TCFL5, TCP11L2, TET3, TFAM, TFIP11, TFPI2, TGFBR3, TIMM23, TIMM44, TIMP3, TKFC, TMBIM6, TMEFF2, TMEM130, TMEM131, TMEM138, TMEM150C, TMEM181, TMEM218, TMEM233, TMEM253, TMEM39A, TMPRSS7, TMTC4, TOGARAM2, TRA2B, TRAM2, TRERF1, TRIB1, TRIM27, TSC1, TSC2, TSLIG1, TSPAN12, TSPAN2, TTC13, TTC17, TTC3, TTC9, TTC9C, TTLL10, TTLL3, TXK, TYW5, UBAC2, UBAP1, UBAP2L, UBASH3A, UBE2Q1, UBE3C, UBXN11, UBXN6, UGP2, ULK3, UPP1, UROC1, USP31, USP39, VCL, VEGFC, VPS11, VPS33A, VPS39, VPS45, VSIG10, VSX2, VWA5B2, WASF3, WASHC4, WBP11, WDR13, WDR54, WIPF1, WIPF2, XPO4, XRCC6, ZBTB18, ZBTB32, ZCCHC8, ZDHHC14, ZDHHC17, ZFHX2, ZFP36L1, ZFP90, ZFPM2, ZFYVE26, ZMYND10, ZNF24, ZNF318, ZNF362, ZNF449, ZNF706, ZNF777, ZNF786, ZNFX1, ZSWIM3, ZSWIM8

Column: 42003_2023_4415_MOESM6_ESM.xlsx-Supplementary_Data_4-Unnamed_1
Caption: Supplementary Data 4
Genes (1954): AAAS, AATF, ABCB9, ABCG5, ABHD12, ABHD12B, ACAD8, ACADS, ACD, ACO2, ACOT13, ACOX1, ACOX2, ACOX3, ACP7, ACR, ACSS2, ACTG2, ACTR6, ACTRT3, ADAD2, ADAM10, ADAM33, ADAM7, ADAMTSL5, ADAR, ADAT1, ADCK1, ADCY10, ADCYAP1R1, ADGRF1, ADGRG1, ADGRG2, ADPRH, AEBP2, AFAP1L2, AFF1, AFG1L, AFMID, AGGF1, AGK, AGPS, AGT, AGTRAP, AGXT, AHSG, AIP, AIRE, AK3, AK5, AKAP3, AKAP7, ALB, ALDH5A1, ALG11, ALG5, ALG6, ALKBH1, ALKBH3, ALMS1, ALOX5, AMDHD1, AMELX, AMER2, AMN, ANAPC10, ANAPC11, ANAPC16, ANKEF1, ANKH, ANKIB1, ANKRD1, ANKRD16, ANKRD2, ANKRD33B, ANKRD34C, ANKRD45, ANKRD55, ANKS3, ANKS6, ANKZF1, ANO9, ANP32A, ANPEP, ANTXR1, ANXA5, ANXA6, AOPEP, AP1AR, AP1S3, APLNR, APOBEC2, APOBR, APOM, AQP9, ARB2A, AREG, ARFIP2, ARFRP1, ARHGAP12, ARHGAP22, ARHGAP24, ARHGAP30, ARHGAP39, ARHGAP6, ARHGEF15, ARHGEF17, ARHGEF3, ARHGEF40, ARID2, ARID5A, ARIH2, ARL13B, ARL14EP, ARL14EPL, ARL15, ARL16, ARL8B, ARMC8, ARMCX4, ARSG, ART1, ASAH2, ASB15, ASB17, ASCC1, ASCL3, ASF1B, ASH2L, ASIC1, ASIC2, ASIC5, ASPA, ASPG, ASPM, ASPSCR1, ASTE1, ASZ1, ATE1, ATF6, ATF7IP, ATG10, ATG12, ATG14, ATG16L2, ATG3, ATP1B1, ATP5MC2, ATP5PD, ATP6V0B, ATP6V1A, ATP6V1C2, ATXN2, ATXN2L, AURKAIP1, AVL9, AWAT1, B3GAT1, B3GLCT, B3GNT3, B9D2, BACH1, BAIAP2, BANK1, BAZ1B, BAZ2B, BBS5, BBS7, BCAR3, BCCIP, BCL7A, BDNF, BDP1, BHLHA15, BICDL1, BICRA, BICRAL, BIRC6, BLTP2, BMAL1, BMP6, BNIP2, BPIFB1, BPIFB4, BRCA1, BRD8, BRMS1L, BSDC1, BSX, BUB1B, BUD23, C19orf38, C1QA, C1QTNF4, C2CD5, CA10, CA11, CA5A, CA5B, CACNG2, CACNG3, CACYBP, CAGE1, CALCOCO2, CALCR, CAPN10, CAPN13, CAPN15, CAPN7, CAPZA3, CAPZB, CARD14, CARD9, CARNS1, CARS2, CASQ1, CAST, CAT, CATSPER1, CATSPER4, CAV1, CAVIN1, CBARP, CBY2, CCAR1, CCAR2, CCDC12, CCDC136, CCDC141, CCDC146, CCDC167, CCDC169, CCDC174, CCDC181, CCDC183, CCDC25, CCDC28A, CCDC3, CCDC34, CCDC40, CCDC57, CCDC59, CCDC61, CCDC62, CCDC69, CCDC71, CCDC78, CCDC92, CCKAR, CCL11, CCL22, CCL5, CCNA1, CCNT2, CCPG1, CCS, CCSAP, CD101, CD14, CD151, CD164L2, CD320, CD46, CD72, CD86, CD93, CDC123, CDC14B, CDC27, CDC34, CDC40, CDC42EP1, CDC50B, CDCA2, CDCA3, CDCP2, CDH16, CDH23, CDHR2, CDK2AP2, CDK5RAP2, CDK5RAP3, CDK6, CDK7, CELF3, CELF5, CENPC, CENPE, CENPT, CENPU, CEP104, CEP126, CEP135, CEP192, CEP20, CEP250, CEP295, CEP57, CFAP100, CFAP263, CFAP54, CFAP69, CFAP91, CFTR, CGN, CH25H, CHAF1A, CHDH, CHERP, CHGA, CHID1, CHKB, CHMP4B, CHMP7, CHRDL1, CHRNA10, CHRNA5, CHST5, CHST9, CHTF8, CIAO3, CIB3, CIITA, CIPC, CIT, CKAP2L, CLCF1, CLDN19, CLEC16A, CLEC7A, CLK3, CLN8, CLNS1A, CLP1, CLPTM1, CLRN1, CLSPN, CLTRN, CMBL, CMKLR1, CMTM5, CMTM7, CMTR1, CNGA4, CNOT10, CNPPD1, CNTFR, CNTRL, COA8, COBL, COBLL1, COL13A1, COL17A1, COL6A1, COL7A1, COL9A1, COMMD10, COMMD9, COMTD1, COPA, COPE, COPS2, COQ5, CORIN, CORO7, COX14, COX15, CPA1, CPA4, CPEB1, CPLX1, CPN2, CRAT, CRBN, CREB1, CREB3L1, CREB3L2, CRELD1, CREM, CRHR2, CRIPTO3, CRISPLD1, CRLF3, CRTAC1, CRTC3, CRYGS, CSF1, CSF3R, CSRNP3, CST7, CTC1, CTCF, CTDNEP1, CTNNBL1, CTSC, CTSE, CTSO, CTTN, CTTNBP2NL, CUEDC1, CUL2, CWC25, CXCL9, CYB5R3, CYP17A1, CYP2W1, CYYR1, DAB1, DAZAP2, DBN1, DCAF1, DCAF17, DCAF5, DCLK1, DCST2, DCT, DCUN1D1, DDIT3, DDO, DDX18, DDX47, DDX51, DDX54, DDX60, DEAF1, DEF6, DESI1, DET1, DGCR6, DHODH, DHRS11, DHRS7, DHRS9, DHX29, DHX34, DIMT1, DISC1, DKK1, DKK3, DLEC1, DLGAP5, DLL3, DMKN, DMP1, DMRTA1, DMTF1, DMTN, DNAAF10, DNAAF4, DNAI4, DNAJA2, DNAJA4, DNAJC10, DNAJC17, DNAJC25, DNAJC3, DNAL1, DNASE1L3, DNMT3L, DNTT, DOK2, DPF2, DPH1, DRD2, DRD3, DRG1, DRGX, DSPP, DSTYK, DTHD1, DTWD1, DUSP22, DUSP8, DYNLT2B, DYNLT3, DZIP3, EAF2, ECI1, ECI2, ECM1, EDA, EDC4, EDN2, EED, EEF1AKMT3, EEF1D, EEF2KMT, EFCAB11, EFNA1, EFNB2, EFNB3, EFS, EGFLAM, EI24, EIF2AK1, EIF2AK4, EIF2S1, EIF4B, EIF4E1B, EIF4ENIF1, EIF4G2, EIF5A, ELF5, ELK3, ELK4, ELL2, ELP1, ELP3, ELP5, EMC10, EMC4, EMC7, EMCN, EME1, ENAH, ENDOU, ENDOV, ENKUR, ENTPD5, EOGT, EPHX3, EPHX4, EPM2A, EPS8L2, EPS8L3, ERH, ERICH3, ERICH6, ERMN, ERMP1, ESD, ESPL1, ETNK2, EVA1C, EVL, EVX2, EXD2, EXOC2, EXOG, EXOSC10, EXOSC5, EXOSC9, EXTL3, F2, FAABTP, FAAP20, FAH, FAHD1, FAM107A, FAM110C, FAM114A2, FAM131C, FAM151B, FAM161A, FAM161B, FAM171A2, FAM193A, FAM20A, FAM219A, FAM234A, FAM50A, FAM81A, FANCA, FANCD2, FANCF, FANCI, FANK1, FARSB, FAS, FASLG, FBF1, FBXL6, FBXL7, FBXO16, FBXO21, FBXO28, FBXO36, FBXO40, FBXO41, FBXO47, FBXO9, FBXW4, FBXW9, FCHO1, FCHO2, FDFT1, FDX2, FDXR, FECH, FETUB, FEZ1, FGD3, FGD5, FGF1, FGF10, FGF6, FGFBP1, FHIT, FIG4, FKBP3, FKBP5, FLACC1, FLRT2, FLT3, FLVCR2, FLYWCH1, FN3KRP, FNDC1, FNDC7, FOXD4, FOXK1, FOXN4, FOXP4, FOXR1, FOXRED1, FPGT, FRMD5, FRMD7, FSCN2, FST, FSTL1, FUBP1, FZR1, G6PC1, GABARAPL2, GABBR2, GABRA6, GAL3ST4, GALC, GALNT2, GALNT7, GAPVD1, GARIN5A, GAS2L2, GAS2L3, GATC, GATD1, GBX2, GC, GCC2, GCFC2, GDA, GDPD4, GDPD5, GEMIN5, GEMIN7, GEMIN8, GET1, GET3, GFM2, GFOD1, GFRAL, GGT5, GHITM, GHRHR, GIPC1, GIPC2, GJD4, GK5, GKN2, GLG1, GLRB, GLYATL3, GMFB, GMNN, GMPPA, GMPR, GMPR2, GMPS, GNA14, GNAL, GNAZ, GNL2, GNMT, GNRHR, GOLGA1, GPA33, GPAT2, GPATCH1, GPATCH11, GPATCH2, GPD2, GPIHBP1, GPM6A, GPM6B, GPN1, GPR137B, GPR156, GPR162, GPR26, GPR37L1, GPRC5C, GPS1, GRAMD1B, GRIN1, GRK1, GRN, GRP, GSDMD, GSTT1, GTF2IRD1, GTF2IRD2B, GTPBP3, GTPBP4, GUCY1A1, GUCY2C, GUF1, HADH, HAL, HAPLN1, HAT1, HAUS5, HAUS7, HCFC2, HCLS1, HCRT, HCRTR2, HDAC8, HDDC3, HDHD2, HDHD3, HECA, HEG1, HERPUD2, HGSNAT, HHAT, HID1, HIF1A, HIF3A, HIGD1A, HILPDA, HIVEP1, HMGA2, HMGB1, HMGB3, HMOX2, HNF1B, HNRNPLL, HOOK2, HORMAD1, HOXA9, HOXB2, HOXB7, HOXD8, HPCA, HPN, HPS5, HRG, HRH4, HSD11B1, HSD17B3, HTR1D, HTRA4, HTT, HVCN1, HYAL1, ICOS, IDH2, IDH3A, IDH3B, IFITM5, IFNAR1, IFNG, IFNGR2, IFT52, IFT80, IFT81, IGF2, IGFBP7, IGSF11, IGSF21, IK, IL15RA, IL17RD, IL1RAP, IL1RN, IL22RA1, IL31RA, IL33, IL34, IL5RA, ILDR1, ILDR2, IMPG2, INA, ING4, INHBC, INIP, INO80, INO80B, INO80D, INPP1, INPP5J, INSC, INTS1, INVS, IP6K2, IPMK, IPO11, IPO4, IQCE, IQSEC3, IRAG2, IRF2, IRS2, ISCA2, ISCU, ISG20L2, ITFG2, ITGAE, ITGB3BP, ITGB4, ITIH5, ITPK1, IWS1, IZUMO1, JCAD, JCHAIN, JDP2, JMJD4, JMJD8, JPH4, JPT1, KASH5, KAT7, KAZALD1, KBTBD4, KCNG4, KCNJ10, KCNJ6, KCNK10, KCNK15, KCNK2, KCNK7, KCNMB2, KCNQ1, KCNV2, KCTD1, KCTD10, KCTD18, KCTD7, KDF1, KEL, KGD4, KHSRP, KIAA0930, KIAA1549, KIAA2012, KIF23, KIF9, KIFC2, KIRREL3, KLF12, KLHDC4, KLHDC8B, KLHL15, KLHL29, KLHL33, KLHL7, KMO, KNTC1, KRABD3, KREMEN2, KRTAP24-1, LACTB, LAG3, LAMB3, LAMP5, LANCL3, LAPTM4A, LARP4B, LAS1L, LASP1, LAYN, LBR, LDHD, LEF1, LGI1, LGI2, LHX4, LIMD1, LIN52, LIPA, LIPE, LIPK, LIPT2, LMAN1L, LMBR1, LMF1, LMOD1, LMOD2, LOXL1, LPCAT4, LPXN, LRCH3, LRGUK, LRIT3, LRP3, LRPAP1, LRRC2, LRRC20, LRRC42, LRRD1, LRRFIP2, LRSAM1, LSR, LTB, LTO1, LUC7L, LUC7L2, LY86, LYPD5, LYRM1, LYZL4, MADCAM1, MAEL, MAFK, MAL, MALSU1, MAML2, MAP2, MAP3K7CL, MAP4, MAP7, MAP7D2, MAP9, MAPDA, MAPK8IP2, MAPKAP1, MAPKAPK3, MAPT, MARCHF2, MARCHF4, MAU2, MBD6, MBNL2, MBOAT7, MCAT, MCCC2, MCIDAS, MCM3, MCM4, MCM5, MCMBP, MCU, MCUR1, MDH1B, MED1, MED23, MED25, MED8, MEGF6, MEGF8, MEI1, MEIKIN, MEIOB, MEP1B, MEPE, MEST, METAP1D, METRNL, METTL21A, MFAP2, MFHAS1, MFSD6, MGAT3, MGMT, MICALL2, MICU2, MIEF2, MIER2, MINAR2, MITD1, MITF, MLH3, MLIP, MLLT1, MLXIP, MLXIPL, MMAA, MMAB, MMP19, MMP21, MMRN2, MMUT, MNT, MOB3B, MOB4, MOG, MON1A, MOV10, MOXD1, MPG, MPHOSPH9, MPPE1, MPV17, MPV17L, MPV17L2, MPZL3, MRGBP, MROH7, MRPL1, MRPL11, MRPL18, MRPL35, MRPL4, MRPS15, MRPS18A, MRPS18B, MRPS27, MRPS35, MRPS7, MRPS9, MRRF, MRTFB, MSANTD1, MSH2, MSH4, MSH6, MSTN, MSX1, MTCP1, MTFR1, MTFR2, MTHFR, MTIF3, MTMR12, MTPAP, MTREX, MTRR, MUSK, MUTYH, MVK, MYEF2, MYLK, MYLK3, MYOCD, MYOT, MYOZ1, MYRIP, NAA40, NAA60, NACC1, NADK2, NAGS, NANS, NAP1L4, NBR1, NCAN, NCAPG, NCMAP, NCOA1, NCOA4, NCOA6, NCOA7, NDC1, NDFIP2, NDRG1, NDRG4, NDUFA10, NDUFAF2, NDUFAF7, NDUFC1, NDUFC2, NDUFS1, NDUFS3, NDUFS4, NECTIN1, NECTIN3, NEDD1, NEFH, NEFM, NEK2, NEK6, NEURL1, NEXMIF, NFAM1, NFATC3, NFIX, NFKBIZ, NHLRC1, NHS, NIBAN1, NINL, NIT2, NKX2-8, NLK, NLRC3, NLRX1, NME9, NMNAT2, NMUR2, NOCT, NOD2, NOL11, NOL7, NOM1, NOMO1, NOP2, NOP58, NOXRED1, NPAS4, NPAT, NPEPPS, NPFF, NPHS1, NPLOC4, NPM2, NPPA, NPVF, NPY5R, NR1D1, NR1H3, NR1I3, NR2E1, NR2E3, NR5A2, NRBP1, NSA2, NSL1, NT5C3B, NTM, NTMT2, NTN5, NTSR1, NUAK2, NUBP2, NUDCD2, NUDCD3, NUDT13, NUDT9, NUGGC, NUP37, NUP50, NUP98, NUSAP1, NYAP2, OAZ2, OCLN, ODAD4, ODAM, ODF2, OGA, OGFOD3, OGFRL1, OGG1, OGT, OLA1, OPA1, OPLAH, OPN5, OR10A2, OR51E1, OR6P1, ORC3, OSBPL1A, OSGIN1, OSM, OSTF1, OTOA, OVCH2, P2RX2, P2RY6, PABPN1L, PACRG, PALD1, PALM, PALMD, PAN2, PARD6G, PARP12, PARP16, PARP2, PARS2, PARVA, PASK, PAX9, PBRM1, PC, PCBP4, PCGF3, PCSK7, PCYT1B, PDAP1, PDCD10, PDCD11, PDCD6, PDCL2, PDE10A, PDE7B, PDGFD, PDIA2, PDIA3, PDIA4, PDLIM1, PDLIM2, PDPK1, PDXDC1, PDXP, PDZD9, PEG3, PFN4, PGAP2, PGBD5, PGR, PHACTR1, PHAX, PHC3, PHF19, PHF21A, PHGDH, PHKB, PHLDB2, PI4K2A, PIGK, PIGL, PIGR, PIK3AP1, PIK3CG, PIK3IP1, PINK1, PINX1, PIR, PJA2, PKD1, PKD2L2, PKMYT1, PKNOX2, PLA2G1B, PLA2G3, PLAGL1, PLCZ1, PLD4, PLD5, PLEK2, PLEKHA3, PLEKHA6, PLEKHA7, PLEKHA8, PLEKHB1, PLEKHM1, PLGRKT, PLIN4, PLIN5, PLP2, PLPP1, PLPP4, PLPPR4, PLSCR4, PMFBP1, PMM2, PNLDC1, PNPLA8, POF1B, POGLUT1, POLD1, POLH, POLK, POLR2G, POLR2H, POLR3C, POLR3F, POLR3G, POLR3H, POLRMT, POM121, POMT1, POP5, POPDC1, POU2AF1, POU2AF3, POU2F3, POU5F2, POU6F2, PP2D1, PPIF, PPM1F, PPM1M, PPP1CB, PPP1R11, PPP1R17, PPP1R18, PPP1R3B, PPRC1, PPT2, PPTC7, PRAG1, PRDX3, PREB, PRICKLE4, PRIM1, PRKAB2, PRMT6, PROM1, PROP1, PRORP, PRPF38A, PRPF4, PRPF40A, PRPF6, PRR14L, PRR29, PRR3, PRR36, PRRC2B, PRRC2C, PRSS22, PRSS33, PRSS53, PRX, PSIP1, PSMA1, PSMC3IP, PSRC1, PSTPIP2, PTCD2, PTCD3, PTGDR2, PTGES, PTGR1, PTPN22, PTPN5, PUS10, PUS7, PUS7L, PXK, PXYLP1, PYCARD, PYCR1, QRSL1, RAB11FIP1, RAB18, RAB34, RAB37, RAB3IL1, RAB44, RABEP2, RABEPK, RABGEF1, RABL3, RAD21L1, RAD51AP2, RAD51B, RAD51C, RAD52, RAD54L, RADIL, RAI1, RALY, RALYL, RAP1GAP, RAPGEF1, RARRES1, RASSF10, RASSF2, RASSF7, RASSF8, RASSF9, RBBP8NL, RBM14, RBM25, RBM34, RBMS1, RBP1, RBPJL, RBPMS, RCAN2, RCE1, RD3, RDH11, RDH12, RDH8, REC8, RECK, REEP1, REG4, REL, RELCH, REPS1, RFC1, RFTN1, RFWD3, RFX4, RFX6, RFX8, RGL3, RGMB, RGS3, RGS8, RHBDL3, RHD, RHOBTB3, RHOF, RIBC2, RIC8B, RILPL2, RIN2, RIN3, RING1, RINL, RIPOR1, RITA1, RLBP1, RMDN3, RNF123, RNF125, RNF144B, RNF150, RNF183, RNF185, RNF187, RNF216, RNF220, RNF24, RNF38, RNF39, RNF8, RNMT, ROGDI, RP1, RPA3, RPAP1, RPAP3, RPGRIP1L, RPH3A, RPL23, RPL35, RPL7, RPN2, RPRD1A, RPRD2, RPS3A, RPS6KL1, RPUSD3, RRAS2, RRBP1, RREB1, RRP7A, RS1, RSPH10B, RTKN2, RTN1, RTN2, RTN4IP1, RTP1, RTP3, RUBCN, RUNDC3A, RUSC2, RUVBL2, RXRB, S100A13, SACK1C, SACK1E, SAE1, SAMD14, SAMD7, SAMM50, SANBR, SAR1A, SARDH, SARNP, SART3, SASH1, SAT1, SAXO2, SBDS, SCAMP5, SCARF2, SCN7A, SCNN1A, SCT, SDC2, SDC3, SDHA, SEC16A, SECISBP2L, SELP, SEPHS1, SERTAD3, SETD1A, SETD2, SETD5, SETX, SFPQ, SGCE, SGPL1, SGPP2, SGSH, SH2B1, SH2B2, SH2B3, SH2D4A, SH2D4B, SH2D7, SH3BGRL2, SH3BP2, SH3BP5, SH3PXD2A, SHB, SHC2, SHISA5, SHISA8, SHISA9, SHQ1, SIMC1, SIRT6, SKA1, SKA3, SKIDA1, SKOR1, SLA2, SLAIN1, SLAIN2, SLC10A6, SLC12A8, SLC22A3, SLC23A3, SLC25A19, SLC25A40, SLC25A48, SLC25A51, SLC26A5, SLC27A3, SLC2A4, SLC30A7, SLC35A3, SLC35E4, SLC35F4, SLC35F6, SLC36A4, SLC37A3, SLC38A11, SLC38A6, SLC39A1, SLC39A12, SLC3A1, SLC45A2, SLC46A3, SLC52A3, SLC5A3, SLC6A1, SLC6A7, SLC7A14, SLC8B1, SLC9B2, SLC9D1, SLCO2A1, SLCO2B1, SLF1, SLITRK3, SLMAP, SLU7, SLX4, SMC6, SMG7, SMIM11, SMIM12, SMIM17, SMIM18, SMIM23, SMIM5, SMN1, SMOC1, SMOC2, SMPD3, SMYD5, SNAI2, SNAPC1, SNAPC4, SNCG, SNPH, SNRPB, SNTN, SNX12, SNX14, SNX18, SNX24, SNX5, SNX8, SOAT1, SOBP, SOHLH1, SORBS2, SORT1, SOX10, SOX15, SOX30, SP7, SPACA4, SPAG16, SPAST, SPATA17, SPATA19, SPATA2L, SPATS1, SPCS2, SPEF1, SPEM1, SPG21, SPHK1, SPIDR, SPINK5, SPIRE2, SPMAP2, SPMIP8, SPN, SPP1, SPPL3, SPRED3, SPRY4, SPRYD3, SPTLC1, SRCAP, SRCIN1, SRP68, SRRD, SRRM1, SRRM2, SSBP2, SSBP4, SSUH2, STARD3, STARD9, STEAP1, STEAP2, STK25, STK26, STK32B, STK33, STK35, STRADB, STX6, STX7, STXBP4, SULT1A1, SULT6B1, SUPT20H, SUPT3H, SUPT6H, SURF1, SUSD1, SUSD4, SVIP, SVOP, SVOPL, SWAP70, SWT1, SYAP1, SYBU, SYDE1, SYDE2, SYN2, SYN3, SYNE3, SYNPO2, SYT11, TACR2, TAF3, TAF7, TAPT1, TAS2R7, TASOR2, TAT, TBC1D10B, TBC1D19, TBC1D21, TBC1D32, TBC1D7, TBPL1, TC2N, TCEA3, TCEANC2, TCERG1L, TCF7L2, TCOF1, TCTN1, TDO2, TDRD12, TDRKH, TECPR2, TECTB, TEKT3, TELO2, TEN1, TENT5A, TERB1, TERF2, TESMIN, TET3, TEX261, TEX36, TFB1M, TFDP1, TFPI, TFPI2, TFR2, TFRC, TGFA, TGFB3, TGFBR2, TGFBRAP1, TGS1, THEMIS, THOC6, THUMPD3, TIGAR, TIGIT, TIMD4, TJAP1, TLCD4, TLCD5, TLE6, TM4SF1, TMCC1, TMCO1, TMCO4, TMED3, TMED8, TMEFF1, TMEM116, TMEM119, TMEM121, TMEM138, TMEM14A, TMEM150C, TMEM176B, TMEM179, TMEM179B, TMEM196, TMEM204, TMEM210, TMEM212, TMEM231, TMEM232, TMEM234, TMEM238, TMEM239, TMEM247, TMEM255B, TMEM45B, TMEM50A, TMEM50B, TMEM53, TMEM67, TMEM74B, TMEM88, TMEM95, TMOD2, TMPRSS11B, TMPRSS15, TMPRSS3, TMPRSS7, TMPRSS9, TMTC1, TNFAIP1, TNFRSF10B, TNFRSF1B, TNIP3, TNK2, TNMD, TNNC1, TNNI1, TNRC18, TOE1, TOGARAM2, TOLLIP, TOM1L1, TOM1L2, TOMM20, TOMM40L, TOR3A, TP53BP1, TP53I13, TP53TG5, TPGS2, TPP2, TPPP, TPR, TPX2, TRAF1, TRANK1, TRAP1, TRAPPC3, TRAPPC3L, TRIM11, TRIM42, TRIM47, TRIM54, TRIM66, TRIML2, TRIP10, TRIP11, TRIP6, TRMT6, TRMT61A, TSC1, TSC2, TSC22D2, TSEN34, TSFM, TSG101, TSKS, TSKU, TSLIG3B, TSN, TSNAXIP1, TSPAN11, TSPAN17, TSPAN31, TSPAN9, TSPYL5, TTC17, TTC27, TTC3, TTC8, TTI2, TTLL10, TTLL3, TUBGCP4, TULP1, TULP2, TXNDC11, TXNDC2, TXNDC5, U2AF2, UBA2, UBA52, UBAC1, UBASH3A, UBE2H, UBE2O, UBE2Q1, UBE2U, UBFD1, UBN2, UBXN11, UBXN8, UCP1, UGDH, UGP2, UMODL1, UNC79, UNC80, UPF1, UPK1B, UQCC1, UQCC2, UQCRC2, URI1, URM1, USH1G, USO1, USP34, USP48, USPL1, UTP25, VCAN, VEGFA, VEZT, VGLL1, VMP1, VOPP1, VPS16, VPS25, VPS26C, VPS33A, VPS37A, VPS41, VRK1, VSNL1, VSTM2B, VTCN1, VWC2, WASF3, WDR19, WDR31, WDR41, WDR43, WDR46, WDR54, WDR55, WDR6, WDR82, WDR93, WFDC5, WHRN, WIPF1, WIPF3, WIPI1, WIPI2, WNK4, WNT10B, WNT2B, WNT7B, WRN, WRNIP1, WSCD2, WT1, WTAP, XBP1, XCR1, XPNPEP3, XRCC4, XRCC5, XRCC6, YBEY, YIPF2, YY1, ZAR1, ZBTB16, ZBTB18, ZBTB45, ZBTB49, ZBTB6, ZBTB7C, ZC3H12A, ZC3H6, ZC3H8, ZCWPW1, ZDHHC1, ZDHHC17, ZFAND3, ZFPM1, ZFPM2, ZFYVE19, ZKSCAN8, ZMAT2, ZNF106, ZNF280B, ZNF316, ZNF341, ZNF358, ZNF362, ZNF365, ZNF366, ZNF446, ZNF451, ZNF512B, ZNF629, ZNF655, ZNF706, ZNF746, ZNF804B, ZNF839, ZNF850, ZNRF1, ZP2, ZPLD1, ZSCAN26, ZUP1, ZW10, ZWILCH, ZWINT
